Source: Rummagene, which extracts columns of genes from supplementary tables. Genes are given as human symbols even where the study used another organism, and not in the table's order.

Genes (12): PTEN, CHD4, ARID1A, PPP2R1A, CTCF, CTNNB1, TAF1, PIK3R1, PIK3CA, KRAS, FBXW7, SPOP
Column: medicina-61-01156.nxml-Table_2-Gene_Mutation

Paper: PMC12301063
